Source: Rummagene, which extracts columns of genes from supplementary tables. Genes are given as human symbols even where the study used another organism, and not in the table's order.

Genes (23): RSL1D1 DNAJA2 NKRF PRMT5 ERLIN1 GIPC1 ERLIN2 SYNCRIP FLOT1 ARPC1B IGF2BP3 HNRNPR MICAL2 MRPS22 BUB3 NPHP4 SURF6 SAP18 PRKRA EIF3D ZFC3H1 EIF3H PSMD3
Column: hep-78-1384-s001.docx-2-RAB19

Genes (23): ACTR10 ISY1 ADD3 WDR3 CD2BP2 DRG1 GAR1 SDAD1 ABCF2 RBM6 DDX41 LYAR RCC2 STAU1 MYT1L HIF1AN RPL36 NOP58 FARSA SRP68 YEATS4 DDX56 RRP15
Column: hep-78-1384-s001.docx-2-DDX18

Genes (23): MED17 TUBB2B TUBB1 TUBB4B LSM14B EBNA1BP2 ATAD3A FEM1A C1orf35 PPAN DCAF13 WDR77 MYBBP1A TRIM31 CRNKL1 SMC4 GNB4 RGPD5 HNRNPAB SENP3 WDR18 EXOSC4 TUBB6
Column: hep-78-1384-s001.docx-2-SRPK1

Genes (22): U2AF1L4 H1-10 LTV1 DHX37 CPSF7 ZFP90 MISP3 ZFR SSH1 RPS27L SNRPB NLRP14 CHCHD4 SHROOM3 PPIL4 CATSPER2 BRIX1 SNX31 EXOSC8 THOC6 SMPDL3B LPCAT1
Column: hep-78-1384-s001.docx-2-FIP1L1

Genes (22): DOCK1 TIMM50 PCID2 FLOT2 PLS1 RBM39 LUC7L3 ZNF518A CLINT1 PUM3 RRS1 FAM117B VPS72 VEPH1 LBR SLC1A5 AGK SAMD1 PCBP1 EXOSC6 MANEAL KLHL22
Column: hep-78-1384-s001.docx-2-CIRBP

Genes (22): LMNB2 EIF3I SRSF9 SNW1 H3-3A TIAL1 TARDBP RPL36A SRSF5 SLC25A3 SLC25A11 NACA SRSF6 RPL18 ADCY2 C1QBP HNRNPA0 FHL1 TRAP1 PWP1 TRIM21 SRSF3
Column: hep-78-1384-s001.docx-2-LACTB

Genes (22): RRP1 EIF3E RPS28 SNRPD2 PIK3CA RPL35 PSMC5 GALK1 GNB1 FAU RPL27A RPL8 RPL27 RPL32 RPS15A SRP54 RPL21 RPL10A RPL23A SNRPE HNRNPA3 SEC61A1
Column: hep-78-1384-s001.docx-2-RFC3

Genes (22): RPL22 DNAJA1 HSPA6 PPP2R1A HNRNPH3 ATP5F1A RPL13A DDOST RPL35A UQCRC2 DDX6 MTHFD2 PPP1CC ALDH1B1 SPRR1B LAMA1 PSMB6 IL6ST TRIM27 TXN UBTF RPL17
Column: hep-78-1384-s001.docx-2-H2AFX

Genes (20): TPM2 KRT14 MYC ARG1 LMNA GNA14 AIFM1 H1-0 TP53 YES1 ACTL6A KRT18 CSTA SNRPA1 ALDOA CLTA GAPDH RPN2 SNRNP70 RPLP1
Column: hep-78-1384-s001.docx-2-BAG2

Paper: PMC10581431
